Paper: PMC8419431
Source: Rummagene, which extracts columns of genes from supplementary tables. Genes are given as human symbols even where the study used another organism, and not in the table's order.

Column: fcvm-08-696321.nxml--Unnamed_0
Caption: we summarized the relationships between candidate key gene with immune cells. As shown in **Table 1**  Relationships between candidate key genes with immune cells ( Log2FC from GSE36961/GSE141910)CD163FPR1S100A9FCER1GLYVE1F13A1
Genes (6): CD163, F13A1, FCER1G, FPR1, LYVE1, S100A9
